Paper: PMC9496909
Gene lists read by software from the paper's tables and supplementary files (Rummagene). Names were converted to human gene symbols, whatever the organism studied; row order is not kept.

Column: cancers-14-04518.nxml--Target_Gene
Caption: genes, whose products play a role in angiogenesis, invasion, and metastasis, are presented in **Table 1**  Target genes of the hypoxia-inducible factors and their role in angiogenesis, invasion, and metastasisA2BARADAM12AMFANGPTL4BRKCALRCASP14CKBCXCR3CXCR4HCG18ITGA5L1CAMLncRNA BCRT1LncRNA EFNA3LncRNA RAB11B-AS1LOXLOXL2MAFFMMP1MMP2MMP9MMP14/MT1-MMPP4HA1P4HA2PDGFBPGFSNAIL1SLUGTWISTVEGF
Genes (25): ADAM12, ANGPTL4, CALR, CASP14, CKB, CXCR3, CXCR4, GPI, ITGA5, L1CAM, LOX, LOXL2, MAFF, MMP1, MMP2, MMP9, P4HA1, P4HA2, PDGFB, PGF, PTK6, SNAI1, SNAI2, TWIST1, VEGFA
